Gene lists read by software from the paper's tables and supplementary files (Rummagene). Names were converted to human gene symbols, whatever the organism studied; row order is not kept.

Genes (9): ABO F5 SERINC2 CHRNA3 FOXO1 CDKN2A APOE FOXO3 ALDH2
Column: aging-08-547-s006.docx-0-Unnamed_2; aging-08-547-s006.docx-1-Unnamed_2
Caption: GWAS results for a number of SNPs a priori selected from the literature (see **Table Supplementary 4**)

Paper: PMC4833145
